Paper: PMC2914593
Source: Rummagene, which extracts columns of genes from supplementary tables. Genes are given as human symbols even where the study used another organism, and not in the table's order.

Column: 10815_2010_9407_MOESM3_ESM.xls-Sheet1-Gene_Name
Caption: genes identified in each study is described in more detail in supplementary material (Tables S1–**S3**)  (XLS 83 kb)
Genes (214): ADPRHL1, ANAPC1, ANAPC10, ANAPC11, ANAPC2, ANLN, AP3B2, ATAD5, ATP1B2, AURKA, AURKB, BARD1, BCCIP, BRCA1, BUB1, BUB1B, C1GALT1, CABYR, CASP2, CASP8AP2, CCNA2, CCNB1, CCNB2, CCNC, CCND3, CCNE1, CCNE2, CCNF, CDC20, CDC25A, CDC25B, CDC25C, CDC45, CDC5L, CDC6, CDC7, CDCA5, CDCA8, CDH1, CDK12, CDK2, CDK4, CDKN1A, CDKN1B, CDKN2B, CDKN2C, CDKN2D, CDKN3, CDT1, CENPE, CENPQ, CEP55, CEP63, CHAF1A, CHAF1B, CHEK1, CHEK2, CIT, CKAP5, CKS1B, CKS2, CMTM4, CUL1, CUL2, CUL5, CYB561D1, DBF4, DCLRE1A, DCLRE1B, DDB1, DLGAP5, DST, DTL, E2F1, ECT2, EIF3C, EIF5, EPHB2, ESPL1, FBXO5, FEN1, FN3KRP, FZR1, GAK, GATB, GINS1, GINS2, GINS3, GMNN, GON4L, H1-0, H3C6, HAUS5, HMGB2, IFI30, INCENP, INTS11, ITGA6, KCNH5, KCNQ1, KIAA0586, KIF11, KIF14, KIF23, KIF3B, KIFC1, KRT7, LCMT2, LMNB2, LOXL3, MCM10, MCM2, MCM3, MCM3AP, MCM4, MCM5, MCM6, MCM7, MELK, MEX3C, MPHOSPH9, MSH6, MYBL1, MYC, NASP, NCAPG, NCAPG2, NCOR2, NDC80, NDE1, NEK2, NELFB, NFYB, NPAT, NR4A2, NUDT8, OLFML2B, ORC1, ORC3, ORC6, PARP14, PBK, PCF11, PCNA, PLK1, PLK2, PLK4, PLXNA1, POLA1, POLE, POLE2, POLL, POLQ, POLR2E, PPIH, PPP1CB, PRC1, PRIM1, PRIM2, PRKD2, PSMA3, PSMB7, PTPN13, PTTG1, RACGAP1, RAD17, RAD21, RBBP4, RBBP6, RBBP7, RECQL4, REEP4, RFC2, RFC3, RFC4, RFC5, RPA1, RPA2, RPS20, RPS24, RRM1, RRM2, SEC61A1, SELP, SENP6, SEPSECS, SKA1, SKP2, SLBP, SLC25A40, SMC3, SMC4, SRSF3, STAG1, TENT4A, TFDP1, TGFBR3, TIMELESS, TIPIN, TOP2A, TOPBP1, TPX2, TREX1, TRMT2A, TUBB, UBC, UBE2C, WDHD1, WEE1, WIPI1, XPO1, ZNF226, ZNF76, ZNF830

Column: 10815_2010_9407_MOESM1_ESM.xls-Sheet1-Unnamed_3
Caption: pluripotency (iPS cells) and two lines of human embryonic stem (hES) cells (Supplemental Table **1S**)  (XLS 745 kb)
Genes (2282): A1CF, AAR2, AARSD1, ABCA5, ABCA8, ABHD10, ABHD12B, ABHD14A, ABHD3, ABHD5, ABR, ACADS, ACIN1, ACP2, ACP5, ACP6, ACSL1, ACSM1, ACTC1, ACTN2, ACTRT2, ADA, ADAM29, ADAM9, ADAMTSL4, ADCY4, ADCY6, ADCY7, ADCY8, ADCYAP1, ADGRD2, ADGRE2, ADGRF4, ADGRG6, ADIRF, ADISSP, ADPRHL1, AEBP2, AGAP1, AGFG2, AGXT2, AHI1, AHRR, AIF1L, AIFM3, AK3, AK8, AKAP12, AKAP8, AKIP1, AKNA, AKR1B10, AKR1C1, AKR1E2, AKR7A3, ALDH16A1, ALDH18A1, ALDH3B2, ALDH4A1, ALOX15, ALPP, ALS2, ALS2CL, AMACR, AMDHD1, AMER1, AMN1, AMPD2, ANAPC1, ANAPC10, ANAPC11, ANAPC15, ANAPC2, ANGPTL1, ANKH, ANKMY1, ANKRD2, ANKRD29, ANKRD36B, ANKRD46, ANKS1A, ANKZF1, ANLN, ANP32E, ANXA5, AOPEP, AP1G1, AP1M2, AP2B1, AP3B2, AP4E1, AP4S1, APC2, APH1A, API5, APOBEC3B, APOC1, APOC2, APOL1, APOL4, APOLD1, APOO, APRT, AQP4, AQP7, ARAF, ARCN1, ARF4, ARFGAP1, ARFGAP2, ARFGEF3, ARHGAP1, ARHGAP11A, ARHGAP19, ARHGAP20, ARHGAP24, ARHGAP44, ARHGEF19, ARHGEF5, ARHGEF7, ARL10, ARL4A, ARL6IP1, ARMCX5, ARPP19, ARRDC4, ARSG, ARX, ASCC2, ASCC3, ASF1B, ASIC2, ASIC3, ASPA, ASPH, ASPM, ASS1, ATAD2, ATAD5, ATF1, ATF4, ATF7, ATF7IP, ATF7IP2, ATG12, ATG14, ATG7, ATN1, ATOX1, ATP1A1, ATP1A2, ATP1B2, ATP4B, ATP5MC3, ATP6V1A, ATP6V1B2, ATP6V1C2, ATP6V1G1, AUNIP, AURKA, AURKB, AVPR1A, B3GNT4, B4GALT1, BAIAP2, BANF1, BAP1, BARD1, BATF3, BAZ2B, BBC3, BBX, BCAM, BCAP29, BCAR3, BCCIP, BCL11B, BCL2L11, BCL3, BCL7B, BCLAF1, BDKRB2, BEST1, BFAR, BHMT2, BIN3, BIRC3, BIRC5, BLM, BLOC1S2, BLOC1S4, BLTP1, BMP2, BMP4, BMPR1A, BOK, BORA, BPTF, BRCA1, BRD4, BRD8, BRI3, BRIP1, BSDC1, BTBD10, BTBD8, BTG1, BTG3, BTN2A2, BTN3A2, BUB1, BUB1B, BUB3, BUD13, BUD31, BZW1, C11orf24, C11orf68, C17orf75, C19orf53, C1GALT1, C1QTNF1, C20orf141, C22orf23, C4B, C4orf17, CA13, CA14, CA3, CA4, CABS1, CABYR, CACNA1A, CACNA1H, CACNG2, CADM3, CADPS, CADPS2, CALM3, CALML4, CAMK1, CAMTA2, CAND2, CANX, CAP1, CAPZA3, CARTPT, CASP2, CASP6, CASP8AP2, CBX3, CBX6, CCBE1, CCDC110, CCDC39, CCDC57, CCDC93, CCK, CCL11, CCL13, CCL20, CCL26, CCN2, CCN6, CCNA2, CCNB1, CCNB2, CCNC, CCND3, CCNE1, CCNE2, CCNF, CCT2, CCT3, CCT4, CCT7, CCT8, CD1C, CD27, CD2BP2, CD46, CD83, CD8B, CD99, CDC16, CDC20, CDC23, CDC25A, CDC25B, CDC25C, CDC27, CDC40, CDC42EP4, CDC42SE1, CDC45, CDC5L, CDC6, CDC7, CDC73, CDCA3, CDCA4, CDCA5, CDCA8, CDH1, CDK12, CDK13, CDK18, CDK19, CDK2, CDK4, CDK5RAP2, CDKAL1, CDKL2, CDKN1A, CDKN1B, CDKN2B, CDKN2C, CDKN2D, CDKN3, CDNF, CDT1, CDX1, CDX2, CDYL2, CEBPB, CELSR2, CENPA, CENPE, CENPF, CENPM, CENPN, CENPQ, CENPT, CENPU, CEP120, CEP192, CEP350, CEP55, CEP57, CEP63, CEP70, CEP85, CES1, CFAP20, CFAP57, CFAP68, CFB, CFLAR, CGAS, CGN, CGNL1, CHAF1A, CHAF1B, CHAT, CHCHD5, CHDH, CHEK1, CHEK2, CHM, CHMP4A, CHMP7, CHRAC1, CHRM2, CHRM3, CHRM5, CHRNA5, CHST10, CHSY1, CIART, CIMAP3, CISH, CIT, CITED2, CIZ1, CKAP2, CKAP5, CKS1B, CKS2, CLCN1, CLDN11, CLDN16, CLEC16A, CLEC1A, CLEC2B, CLIC1, CLIC4, CLIC5, CLIP4, CLK1, CLK3, CLK4, CLN5, CLSPN, CMKLR1, CMTM4, CMYA5, CNNM3, CNOT3, CNTRL, COL10A1, COL23A1, COL9A1, COMMD3, COPA, COPB1, COPB2, COPG1, COPS7A, COPZ1, CORO7, COTL1, COX4I2, COX6A1, COX6A2, CPAP, CPD, CPNE2, CPNE3, CPSF2, CPSF6, CPT1A, CREB5, CREG2, CRIP3, CRMP1, CRTC3, CRYBB1, CRYBB2, CRYBB3, CSE1L, CSK, CSNK1G1, CSNK2A2, CSNK2B, CSTPP1, CTDSPL, CTLA4, CTNNBL1, CTPS1, CTSH, CTSK, CUL1, CUL2, CUL5, CUZD1, CWC15, CX3CR1, CXCL16, CXCL2, CXCR3, CYB561A3, CYB561D1, CYBC1, CYP1A2, CYP27B1, CYP2C18, CYP2F1, CYTIP, DACT2, DAD1, DAGLA, DAP, DAP3, DAPK2, DAZL, DBF4, DBF4B, DCAF10, DCAF16, DCAF5, DCAF7, DCHS1, DCLRE1A, DCLRE1B, DCLRE1C, DCP1B, DCTN2, DCTN6, DCTPP1, DDB1, DDO, DDX1, DDX11, DDX19A, DDX19B, DDX31, DDX39A, DDX41, DDX54, DDX55, DDX56, DEGS1, DENND4A, DEPDC1, DEPDC1B, DESI1, DGAT2, DGCR2, DGKA, DHFR, DHODH, DHRS3, DHRS4, DHRS7, DHRSX, DHX30, DHX36, DHX8, DHX9, DIO1, DIP2B, DISC1, DKK1, DLGAP5, DLX5, DMAP1, DMD, DMRTA1, DNA2, DNAAF4, DNAAF5, DNAH11, DNAH12, DNAI1, DNAJA3, DNAJB2, DNAJB6, DNAJB9, DNAJC13, DNAJC19, DNAJC3, DNMBP, DNMT3B, DNTTIP2, DOCK7, DOCK9, DONSON, DPP3, DSC3, DSCC1, DSN1, DST, DTL, DTYMK, DUSP10, DUSP19, DUSP23, DUSP9, DVL1, DVL3, DYNC1LI2, DYNLL1, DYNLRB1, DYNLRB2, DYSF, E2F1, E2F5, E2F8, EAF2, EBAG9, EBPL, ECH1, ECPAS, ECT2, EDA2R, EDAR, EDDM3A, EDNRB, EEA1, EEF2, EFCAB11, EFEMP1, EFHC1, EFTUD2, EGLN1, EHD3, EIF2AK1, EIF2B1, EIF2S3, EIF3A, EIF3C, EIF3D, EIF3E, EIF3F, EIF3G, EIF3I, EIF3M, EIF4A3, EIF4EBP2, EIF4ENIF1, EIF4G1, EIF4G3, EIF5, ELL, ELOA, EMC2, EME1, EME2, EML3, EMSY, EMX2, ENAH, ENOSF1, ENPP5, ENPP7, ENTPD1, EOGT, EP300, EP400, EPB41L4B, EPC1, EPHA10, EPHB2, EPN3, EPOR, EPS8L3, ERBB4, ERC1, ERGIC2, ERH, ERI2, ERP44, ESAM, ESPL1, ESR1, ESRP2, ETFB, ETV1, ETV5, ETV7, EVI2A, EVL, EWSR1, EXO1, EXOC5, EXOC7, EXOSC4, EXOSC7, EXOSC9, EXPH5, EXTL3, EYA1, EZH2, F8A1, FAAP24, FABP2, FAF1, FAH, FAM107B, FAM111A, FAM117B, FAM120A, FAM120C, FAM124A, FAM234A, FAM3D, FAM86B1, FANCA, FANCC, FANCF, FANCG, FANCI, FANCL, FARP1, FAU, FBH1, FBLIM1, FBRS, FBXL13, FBXL16, FBXL17, FBXL2, FBXL20, FBXL7, FBXO11, FBXO16, FBXO31, FBXO33, FBXO36, FBXO44, FBXO5, FBXO6, FBXW11, FBXW2, FBXW8, FCF1, FCRL4, FEN1, FFAR1, FGD4, FGF22, FGFBP1, FGFR3, FGR, FIBCD1, FIS1, FIZ1, FKBP14, FKBP5, FLACC1, FLG, FLRT3, FLVCR2, FMC1, FMNL3, FMR1, FN3KRP, FNDC1, FOSL2, FOXA1, FOXA2, FOXJ3, FOXL2, FOXM1, FPR1, FSD1L, FSTL4, FTL, FUS, FXYD1, FYB1, FYN, FYTTD1, FZD7, FZR1, GAA, GABARAPL1, GABBR2, GABPB2, GABRA2, GABRQ, GAK, GAL3ST3, GALM, GALNT13, GALNT14, GALR3, GANAB, GAS2L1, GAS2L2, GATA1, GATA2, GATB, GATM, GBE1, GBF1, GBP5, GCH1, GCLC, GCLM, GDAP1, GDI2, GDPD5, GEMIN8, GET1, GET3, GFOD2, GFRA4, GGA3, GHDC, GINS1, GINS2, GINS3, GIT2, GJA3, GJA8, GLB1L, GLDN, GLE1, GLI3, GLIS1, GLRB, GLRX2, GLUL, GLYCTK, GMNN, GMPPA, GNAI1, GNG11, GNG5, GNG7, GNPAT, GNPNAT1, GNRH2, GOLPH3, GON4L, GORASP1, GOT1, GPAT4, GPATCH1, GPBAR1, GPC5, GPHRA, GPKOW, GPR101, GPR153, GPR50, GPR68, GPSM2, GPX7, GRAMD2B, GRB14, GRB7, GREB1, GREB1L, GRIK2, GRIK4, GRK2, GRK3, GRM4, GSDMD, GSPT1, GSPT2, GSTA2, GTF2B, GTF2E2, GTF2IRD2, GTF3C6, GTSE1, GUF1, GYPC, H1-0, H1-2, H2AC19, H2AC6, H2AC7, H2AJ, H2AX, H2AZ2, H2BC12, H2BC21, H2BC5, H3C2, H3C6, H3C7, H3C8, H4C15, H4C3, HAPSTR1, HAT1, HAUS2, HAUS3, HAUS5, HAX1, HCFC1, HCN1, HDAC10, HDAC11, HDAC3, HDAC6, HDDC3, HEATR3, HECTD4, HELLS, HELZ2, HES2, HEY2, HHIPL2, HIF3A, HINFP, HIPK2, HIPK3, HIRIP3, HIVEP2, HK3, HLA-DQA1, HLF, HMG20B, HMGB2, HMGB3, HMGCLL1, HMMR, HNF4A, HNRNPH1, HNRNPH3, HNRNPK, HNRNPM, HNRNPU, HNRNPUL1, HOMER1, HOMER2, HOXA10, HOXA4, HOXA9, HOXD1, HP, HPS3, HRK, HS3ST3A1, HS3ST5, HSD11B2, HSP90B1, HSPA14, HSPA6, HSPB2, HSPB3, HSPB8, HSPBP1, HTR1D, HTR6, HYOU1, ICMT, IER3, IFI30, IFNAR1, IFRD1, IFT25, IFT54, IFT74, IFT81, IFT88, IGF1R, IK, IKBIP, IKBKB, IL16, IL20RA, IL7R, ILF3, IMPA2, INA, INCENP, ING2, INTS11, INTS5, INTS7, IPO11, IPO13, IPO8, IQGAP1, IQSEC1, IRAK1, IRF2BP2, IRF3, IRF7, IRS1, IRX3, ITGA5, ITGA6, ITGA7, ITGAL, ITGB1, ITGB3, ITGB3BP, ITPK1, ITSN2, IVD, IVNS1ABP, JADE2, JAK2, JARID2, JMJD6, JPT1, JTB, KATNAL2, KATNB1, KCNE1, KCNE2, KCNH5, KCNJ16, KCNJ2, KCNJ8, KCNK1, KCNN2, KCNQ1, KCNS1, KCTD10, KCTD17, KCTD5, KDM2B, KDR, KEAP1, KHDC4, KHDRBS3, KIAA0586, KIF11, KIF12, KIF13B, KIF14, KIF15, KIF18A, KIF20A, KIF20B, KIF21B, KIF22, KIF23, KIF27, KIF2C, KIF3A, KIF3B, KIF4A, KIF5A, KIF5B, KIF6, KIFC1, KIFC2, KIFC3, KIR3DL3, KLC3, KLF11, KLF12, KLHL13, KLHL20, KLHL23, KLHL29, KLHL32, KLHL36, KLRB1, KMT2E, KNL1, KPNA2, KPNB1, KRABD4, KRT1, KRT13, KRT17, KRT19, KRT23, KRT40, KRT5, KRT7, KYAT1, L3HYPDH, LAD1, LAMP1, LANCL1, LARP1, LBR, LBX1, LCMT2, LCP1, LDHAL6B, LECT2, LEPROTL1, LETM2, LGALS13, LIMK2, LMF2, LMNB1, LMNB2, LOC102724197, LOXL3, LPCAT3, LPCAT4, LPIN1, LPIN2, LPL, LPP, LRBA, LRCH2, LRGUK, LRP8, LRR1, LRRC1, LRRC17, LRRC61, LRRC8B, LRRC8E, LRRFIP2, LSM8, LSMEM2, LTA, LTA4H, LTB, LTBP1, LTV1, LUC7L3, LURAP1, LY6H, LYNX1, LYPLAL1, LYRM7, LYSMD4, LYZL4, M6PR, MACROH2A2, MAD1L1, MAD2L1, MAF, MAFF, MAGEB2, MAGEB6, MAGOH, MAMDC2, MAN1A2, MAN1C1, MAN2A2, MANEAL, MAP3K1, MAP3K10, MAP3K12, MAP3K6, MAP3K7, MAP4K2, MAPK13, MAPK15, MAPK1IP1L, MAPK8IP1, MAPKAPK3, MARCHF2, MARCHF7, MARF1, MAS1L, MATCAP2, MATR3, MBD2, MBNL1, MBNL2, MC1R, MC4R, MCAM, MCF2L2, MCFD2, MCL1, MCM10, MCM2, MCM3, MCM3AP, MCM4, MCM5, MCM6, MCM7, MCUB, MDH2, ME2, MED12, MED12L, MED13L, MED14, MED19, MED21, MED9, MEF2C, MELK, MELTF, MEPCE, MEST, MET, METAP1D, METAP2, METTL18, METTL25B, METTL5, MEX3C, MFAP1, MGAM, MGP, MGRN1, MGST1, MICB, MILR1, MIS18A, MIS18BP1, MKI67, MKLN1, MLF1, MLH1, MLH3, MLX, MMAA, MMP10, MMP12, MMP16, MMP2, MMS22L, MPDU1, MPHOSPH9, MPP2, MPZL1, MRE11, MRPL13, MRPL14, MRPL27, MRPL40, MRPL42, MRPL53, MRPL55, MRPS10, MRPS16, MRPS22, MRPS26, MRPS33, MRPS34, MRPS35, MRPS5, MRPS7, MRS2, MRTFA, MS4A1, MS4A6A, MSH2, MSH6, MSN, MTCL2, MTHFD1, MTHFD2, MTHFSD, MTMR1, MTMR14, MTPN, MUC12, MUC16, MVB12A, MYBL1, MYBL2, MYBPC2, MYC, MYCN, MYH3, MYH8, MYLK, MYO18B, MYO19, MYO1F, MYO3B, MYOF, MYOZ1, MYRF, NAA15, NAGLU, NANP, NARF, NARS2, NASP, NAT14, NBEA, NBPF10, NBPF11, NBR1, NCALD, NCAPD2, NCAPD3, NCAPG, NCAPG2, NCAPH, NCAPH2, NCF2, NCOR2, NCSTN, NDC1, NDC80, NDE1, NDFIP1, NDRG2, NDST1, NDUFA3, NDUFB1, NDUFS4, NDUFS5, NEDD1, NEDD9, NEFH, NEIL3, NEK2, NEK7, NELFB, NEU1, NF1, NFAT5, NFE2L2, NFIB, NFIL3, NFKBIA, NFKBIB, NFKBIE, NFKBIZ, NFYB, NGFR, NHERF2, NHP2, NIBAN2, NINJ2, NIPAL2, NKAIN3, NKAP, NLN, NLRC5, NLRP5, NMI, NOA1, NOC2L, NOP14, NOP9, NOSIP, NPAT, NPHP1, NPR3, NR0B2, NR1D1, NR1H2, NR2E1, NR2F1, NR4A2, NR6A1, NRGN, NRIP2, NRIP3, NRM, NRP1, NSA2, NSD2, NSDHL, NSF, NSMCE1, NTRK3, NUCLEOLIN, NUDCD3, NUDT8, NUF2, NUFIP2, NUP107, NUP133, NUP205, NUP37, NUP62, NUSAP1, NUTF2, NXF1, NXPE3, NXPH1, NXPH3, OAF, OARD1, OBP2B, OCEL1, ODAPH, ODR4, OGFR, OIP5, OLFML2B, OPCML, OR2A14, ORC1, ORC3, ORC6, ORMDL3, OSER1, OSGIN2, OTUD5, OVGP1, OXNAD1, OXSM, P2RX2, P2RX5, P4HB, PABIR1, PACSIN2, PAEP, PAFAH1B1, PAGE2, PAK2, PAK6, PALB2, PANK3, PANK4, PAOX, PAPPA2, PAQR4, PARP1, PARP14, PARP2, PARP9, PARPBP, PARVG, PASK, PBK, PCCB, PCDH11X, PCDH7, PCDHB13, PCF11, PCLAF, PCNA, PCYT1A, PDCD11, PDCD6, PDE1B, PDE4B, PDE4C, PDE6H, PDE7A, PDE7B, PDGFA, PDHB, PDIA4, PDK2, PDK4, PDLIM5, PDXP, PDZD2, PDZK1IP1, PEAR1, PEBP4, PEG10, PELI2, PEMT, PEPD, PER2, PEX13, PEX3, PF4V1, PFDN1, PFKFB1, PFN1, PFN4, PGA3, PGF, PHACTR2, PHACTR3, PHB1, PHF19, PHF20, PHF23, PHF3, PHIP, PHLDB1, PICK1, PIF1, PIGF, PIGX, PIGZ, PIMREG, PINK1, PIP4K2C, PIP5K1B, PITHD1, PITPNB, PITPNC1, PITPNM1, PITPNM2, PKMYT1, PLA1A, PLA2G3, PLAT, PLAU, PLAUR, PLCB3, PLCE1, PLCG2, PLEK, PLEKHG2, PLEKHG4, PLEKHM2, PLIN3, PLK1, PLK2, PLK4, PLP2, PLPP2, PLRG1, PLSCR1, PLXNA1, PMS2, PNKD, PNMT, PNPLA3, PNPO, PNRC1, PODN, PODXL2, POGK, POLA1, POLD3, POLE, POLE2, POLL, POLQ, POLR1B, POLR2C, POLR2D, POLR2E, POLR2L, POMC, PON1, POP5, POPDC3, POU2F1, PPAT, PPFIA1, PPFIA3, PPFIBP1, PPIB, PPIH, PPP1CB, PPP1R10, PPP1R12A, PPP1R14A, PPP1R15B, PPP1R3F, PPP1R7, PPP1R8, PPP2CA, PPP2R5C, PPP4C, PPP4R2, PRC1, PRDM12, PRDX3, PREX1, PRG2, PRIM1, PRIM2, PRIMPOL, PRKAR1A, PRKAR2A, PRKCB, PRKD1, PRKD2, PRKD3, PRKG1, PRKRA, PRMT3, PRMT5, PRPF38A, PRPF38B, PRPF8, PRPS2, PRPSAP2, PRR11, PRSS35, PRSS50, PRSS8, PRUNE2, PRXL2C, PSCA, PSIP1, PSKH1, PSMA1, PSMA3, PSMA5, PSMA6, PSMA7, PSMB1, PSMB2, PSMB3, PSMB4, PSMB5, PSMB6, PSMB7, PSMC1, PSMC2, PSMC3, PSMC4, PSMC5, PSMC6, PSMD11, PSMD13, PSMD14, PSMD2, PSMD3, PSMD4, PSMD5, PSMD6, PSMD7, PSMD8, PSME4, PSRC1, PTGDR, PTGES, PTGFR, PTGR1, PTMA, PTOV1, PTPA, PTPN11, PTPN13, PTPN14, PTPRD, PTPRJ, PTPRN2, PTTG1, PTX3, PVALB, QRICH2, QSER1, QTRT2, RAB11A, RAB13, RAB23, RAB25, RAB27A, RAB3A, RAB3GAP1, RABGAP1, RABGAP1L, RACGAP1, RAD1, RAD17, RAD21, RAD23A, RAD51AP1, RAD51B, RAD51C, RAD54B, RAD54L, RAMP2, RAN, RANBP9, RANGAP1, RAP2A, RASGEF1B, RASL12, RB1CC1, RBBP4, RBBP6, RBBP7, RBBP8, RBFOX2, RBL1, RBL2, RBM11, RBM23, RBM34, RBM5, RBM8A, RBMXL2, RCOR3, RDH11, RDH12, RDH14, RDM1, REC8, RECQL4, REEP2, REEP4, REG3G, RELB, RELCH, RELT, RETREG2, RETSAT, RFC2, RFC3, RFC4, RFC5, RFFL, RFXAP, RGL2, RGPD1, RGPD2, RGR, RGS14, RGS19, RGS7, RHOBTB3, RHPN2, RIC8A, RIDA, RINT1, RIPK1, RIPOR1, RIPOR2, RMDN3, RMI1, RMND5B, RNASEH2A, RNASEH2C, RNASET2, RNF103, RNF113A, RNF13, RNF130, RNF144B, RNF150, RNF183, RNF185, RNF19B, RNF213, RNF31, RNPS1, RO60, ROBO2, ROCK1, ROPN1, RORC, RP9, RPA1, RPA2, RPAP2, RPF1, RPF2, RPL10, RPL10A, RPL11, RPL13A, RPL17, RPL18, RPL18A, RPL21, RPL23, RPL23A, RPL24, RPL26, RPL27, RPL27A, RPL3, RPL30, RPL31, RPL32, RPL34, RPL35A, RPL36A, RPL37, RPL37A, RPL38, RPL39L, RPL4, RPL5, RPL6, RPL7, RPL7A, RPL8, RPLP0, RPLP1, RPP25, RPP30, RPRD1B, RPS11, RPS12, RPS15, RPS16, RPS17, RPS18, RPS19, RPS2, RPS20, RPS24, RPS26, RPS27A, RPS29, RPS3, RPS3A, RPS4X, RPS5, RPS6, RPS6KA4, RPS6KA5, RPS6KB2, RPS7, RPS8, RRAS2, RRM1, RRM2, RRP1B, RSAD1, RSBN1, RSL1D1, RSL24D1, RTBDN, RTF2, RTL5, RTP4, RUSC1, RXRB, S100A14, SACK1B, SALL4, SAP30, SARAF, SAXO6, SCAPER, SCARF2, SCG2, SCGB2A1, SCN8A, SDC1, SDCBP, SDCBP2, SDF2, SDF2L1, SDK2, SDR39U1, SDR42E1, SEC11A, SEC13, SEC16B, SEC24A, SEC24D, SEC61A1, SELP, SENP6, SEPHS1, SEPHS2, SEPSECS, SEPTIN4, SEPTIN6, SEPTIN8, SERF2, SERPINB9, SERPINF2, SERPINH1, SESTD1, SETD1A, SETD2, SETD3, SETD7, SETMAR, SF3A1, SF3A3, SF3B1, SF3B3, SF3B4, SF3B6, SFPQ, SGCD, SGO1, SGTA, SHB, SHBG, SHC2, SHC3, SHC4, SHCBP1, SHPK, SHQ1, SHROOM2, SIGIRR, SIGLEC9, SIRT1, SIRT7, SKA1, SKP2, SLA2, SLBP, SLC12A1, SLC13A1, SLC16A12, SLC16A3, SLC17A4, SLC20A1, SLC20A2, SLC24A1, SLC25A19, SLC25A33, SLC25A35, SLC25A36, SLC25A40, SLC25A5, SLC26A2, SLC28A1, SLC2A3, SLC30A5, SLC35B1, SLC38A1, SLC38A2, SLC38A5, SLC39A1, SLC39A11, SLC41A2, SLC43A3, SLC4A3, SLC5A11, SLC5A9, SLC67A1, SLC6A2, SLC6A4, SLC71A2, SLC7A11, SLC7A5, SLC7A6, SLCO2A1, SLCO3A1, SLCO5A1, SLF2, SLITRK4, SLTM, SLU7, SLX4, SMAD1, SMAD3, SMAD4, SMARCA2, SMARCA4, SMARCD1, SMC3, SMC4, SMIM8, SMN1, SMN2, SMPD1, SMPD2, SMTN, SMU1, SMURF1, SMYD3, SNAP23, SNAPC1, SNN, SNRNP25, SNRPA1, SNRPB2, SNRPD1, SNRPD2, SNRPD3, SNRPE, SNRPF, SNRPG, SNU13, SNW1, SNX18, SNX21, SNX3, SNX8, SOCS1, SOD1, SON, SORBS3, SOX4, SP1, SP140, SPA17, SPAG1, SPAG5, SPATA25, SPATA32, SPC25, SPESP1, SPIN1, SPMAP2, SPOP, SPPL2A, SPR, SPTAN1, SPTBN5, SPTLC2, SQOR, SRBD1, SRD5A3, SRGAP2, SRGAP3, SRP72, SRRT, SRSF3, SRSF4, SRSF6, SRSF7, SS18L2, SSR3, SSX2IP, ST3GAL1, ST6GAL2, ST6GALNAC4, ST6GALNAC5, ST8SIA2, STAC3, STAG1, STARD3, STAT1, STAT5B, STAT6, STC2, STEAP3, STIL, STK17B, STK3, STK35, STK38L, STMN3, STN1, STS, STX10, STX3, STXBP2, STXBP4, SUCLG2, SUGCT, SULF1, SUPT16H, SUPT5H, SUV39H1, SYNJ2, SYT1, SYT2, SYT5, SZRD1, SZT2, TAC1, TACC3, TACR1, TAF13, TAF15, TAF4, TANGO2, TANK, TAPBP, TARBP1, TARBP2, TARS1, TBC1D14, TBC1D31, TBCA, TBL1X, TCEAL3, TCEAL4, TCF15, TCF7L1, TCHP, TDP1, TEAD2, TEKT4, TENM2, TENM4, TENT4A, TENT5C, TERB2, TESMIN, TEX30, TEX36, TF, TFAP2A, TFAP4, TFDP1, TFDP2, TFDP3, TFPI, TGFBR1, TGFBR3, THAP4, THAP8, THBD, THEM6, THOC3, TIAL1, TIMELESS, TIMM13, TIMM22, TIPE2, TIPIN, TJP2, TKTL2, TLCD4, TLE1, TLL1, TM2D2, TM4SF1, TMBIM1, TMCC1, TMED1, TMED10, TMED2, TMEM101, TMEM106C, TMEM158, TMEM167B, TMEM169, TMEM177, TMEM245, TMEM254, TMEM41B, TMEM47, TMEM63B, TMEM64, TMEM9, TMPO, TMT1A, TMUB2, TNFAIP3, TNFRSF10D, TNFRSF11A, TNFRSF19, TNFRSF21, TNIP1, TNNI1, TNPO1, TONSL, TOP1MT, TOP2A, TOP3B, TOPBP1, TOPORS, TOR3A, TOX3, TPR, TPX2, TRAF3, TRAF6, TRAIP, TRAP1, TRAPPC3, TREX1, TRH, TRIM11, TRIM13, TRIM27, TRIM37, TRIM50, TRIM63, TRIM68, TRIP13, TRMT1L, TRMT2A, TRMT9B, TRNT1, TROAP, TSEN34, TSG101, TSLIG3A, TSPAN9, TSR2, TTC1, TTC29, TTK, TTLL12, TTLL7, TTYH1, TTYH2, TUBA1A, TUBA1B, TUBA1C, TUBA4A, TUBB, TUBB3, TUBB4B, TUBD1, TUBE1, TUBGCP3, TUG1, TULP4, TWSG1, TXNIP, TXNRD1, TYRO3, TYRP1, U2AF1, U2AF1L4, U2AF2, UAP1L1, UBA52, UBC, UBE2C, UBE2E2, UBE2F, UBE2K, UBE2N, UBE2S, UBE2U, UBE2V1, UBE3B, UBE4A, UBP1, UBR1, UBR7, UBTF, UCHL1, UCKL1, UCN2, UFD1, UFSP2, UGGT1, UGT3A2, ULBP2, ULK2, ULK4, UNC5B, UNC5C, UNG, UPF1, UPK1A, UQCC1, UQCRH, URB1, USP1, USP11, USP13, USP30, USP31, USP36, USP37, USP38, USPL1, UTP11, UTP14A, UTP18, UTP6, VAMP8, VANGL1, VEZF1, VEZT, VIPR1, VMO1, VOPP1, VPS13D, VPS16, VPS26C, VTI1A, WASF1, WBP1, WDHD1, WDR12, WDR43, WDR7, WDR76, WDR90, WEE1, WFDC1, WFDC12, WHR1, WIPI1, WIPI2, WIZ, WNT4, WRN, WSB2, WWP1, WWP2, XKRX, XPA, XPC, XPO1, XPO5, XPO7, XRCC4, XYLT2, YEATS4, YIPF4, YIPF5, YME1L1, YPEL5, YTHDC1, YWHAZ, ZBED4, ZBED5, ZBTB12, ZBTB5, ZC2HC1A, ZC3H13, ZC3H4, ZCWPW1, ZDHHC12, ZDHHC21, ZDHHC24, ZFAND5, ZFHX2, ZFP42, ZFP64, ZFP91, ZFX, ZGPAT, ZMYND10, ZNF12, ZNF135, ZNF142, ZNF17, ZNF184, ZNF197, ZNF200, ZNF22, ZNF226, ZNF239, ZNF250, ZNF263, ZNF274, ZNF33A, ZNF33B, ZNF382, ZNF436, ZNF440, ZNF45, ZNF552, ZNF576, ZNF593, ZNF596, ZNF606, ZNF626, ZNF639, ZNF641, ZNF655, ZNF671, ZNF683, ZNF688, ZNF711, ZNF76, ZNF764, ZNF80, ZNF830, ZNF835, ZNRF1, ZSCAN2, ZSCAN22, ZSCAN5A, ZWILCH, ZYG11A

Column: 10815_2010_Article_9407.nxml--Gene_name
Caption: KCNH5 (Eag**2**)  Functional categories of cell cycle genes8C OverCyclin, cyclin-dependent kinase (cdk), cdk-inhibitorCCNE1CDC25BCCNA1CCNA2CCNB1CCNB3CCND1CDC2CDC2L1CDKN1A, -BCRKRSCDK6Kinase, kinase inhibitor, phosphataseAURKA,-BAURKCBUB1,-1BCKS1BMAPK4(ERK3)NEK2PPMIDPLK1PRKD2SKP2WEE1Transcription, translationE2F3MYCRBRBBP4RBBP6RBM14RKHD2DNA replication, chromosome duplication, cohesinCDCA8(borealin)CDC6CHAF1ACDC45LCDT1DTLESPL1(separase)GINS2,-3GINS4GMNNH1FOHJURPNPATORC1LPCNAPOLSPTTG1,-3PTTG2RFC3RRM2TERF1TIPINSTAG3,-3L3Centrosome, centriole, securin, spindleCENPECDC20DLG7INCENPTPX2Ion channel, structural protein, otherAVPI1BARD1CABYRFBXO5(EMI1)KCNH5KIF23KIFC1LMNB2CUL2,-5CITREEP4
Genes (55): AURKC, AVPI1, BARD1, CABYR, CCNA1, CCNA2, CCNB1, CCNB3, CCND1, CCNE1, CDC20, CDC25B, CDC45, CDC6, CDK11B, CDK12, CDK6, CDT1, CENPE, CHAF1A, CIT, CKS1B, DLGAP5, DTL, E2F3, GINS4, GMNN, HJURP, INCENP, KCNH5, KIF23, KIFC1, LMNB2, MEX3C, MYC, NEK2, NPAT, ORC1, PCNA, PLK1, PRKD2, PTTG2, RB1, RBBP4, RBBP6, RBM14, REEP4, RFC3, RRM2, SKP2, TENT4A, TERF1, TIPIN, TPX2, WEE1
